Paper: PMC8110583 (part 6 of 7)
Source: Rummagene, which extracts columns of genes from supplementary tables. Genes are given as human symbols even where the study used another organism, and not in the table's order.

Column: 41467_2021_22648_MOESM4_ESM.xlsx-TDP-43_GPiNvsG401-gene
Caption: in a human-induced pluripotent stem cell (iPSC)-derived neuronal cell line (glutamatergic patterned induced neurons [GPiNs]**2**)  Supplementary Data 2
Genes (390): ABCF1, ACTB, ACTBL2, ACTN4, ADD1, AGAP1, AGAP3, AKAP8, AKAP9, ALYREF, ANK2, ANXA1, ANXA2, ARGLU1, ARID3B, ATAD3A, ATP1A1, ATP5F1A, ATP5F1B, ATP5F1C, ATP5PO, ATXN2, ATXN2L, BAIAP2, BASP1, BCLAF1, BSN, C1orf35, CAMKV, CAPRIN1, CAPZA1, CAPZA2, CAPZB, CAV1, CDC5L, CENPV, CEP170, CFL1, CGN, CGNL1, CHLSN, CKAP4, CKB, CMAS, COL11A1, CRIP2, CRMP1, CRYAB, CT45A6, CTIF, DAPK3, DBN1, DDX1, DDX17, DDX3X, DDX41, DDX5, DDX56, DDX6, DECR1, DHX15, DHX30, DHX9, DNAJC13, DPYSL2, DPYSL3, EEF1A1, EFHD1, EFHD2, EFTUD2, EIF2S1, EIF2S2, EIF4A1, EIF4A3, EIF4G1, ELAVL1, ELAVL2, ELAVL3, ELAVL4, EMD, ENO1, EPB41, EPB41L3, EPB41L5, EWSR1, FAM120A, FAM120C, FARP1, FAU, FLII, FLNA, FMNL2, FMR1, FTSJ3, FUBP3, FUS, FXR1, FXR2, G3BP1, G3BP2, GAP43, GAPDH, GATA3, GDI1, GJA1, H1-0, H1-10, H1-3, H1-5, H2AC20, H2AZ2, H2BC21, H3-3A, H4C1, HADHA, HMGA1, HMGA2, HNRNPA0, HNRNPA1, HNRNPA2B1, HNRNPA3, HNRNPAB, HNRNPC, HNRNPD, HNRNPDL, HNRNPF, HNRNPH1, HNRNPH2, HNRNPH3, HNRNPK, HNRNPL, HNRNPM, HNRNPR, HNRNPU, HNRNPUL1, HP1BP3, HSP90AB1, HSPA12A, HSPA5, HSPA8, HSPA9, HSPB1, HSPD1, IGF2BP1, IGF2BP2, IGF2BP3, IGFBP5, ILF2, ILF3, INA, INPP5F, KHDRBS1, KHSRP, KIF21B, KIF2A, LACTB, LARP1, LEMD2, LIG3, LIMA1, LMNA, LMNB1, LRRC59, LRRFIP2, LSM12, LSM14B, LUC7L2, LUZP1, LYAR, MACROH2A1, MAGOH, MAP1B, MAP2, MAP6, MARCKS, MARCKSL1, MARK1, MARK3, MATR3, MGP, MOV10, MPRIP, MRPL22, MSI2, MTDH, MYEF2, MYH10, MYH14, MYH9, MYL12B, MYL6, MYL6B, MYO18A, MYO1C, MYO1D, MYO5A, NCBP1, NECAB2, NEFL, NEFM, NES, NEXN, NKAP, NONO, NOP16, NOP56, NPM1, NUCLEOLIN, NUFIP2, NVL, PABPC1, PABPC4, PABPN1, PARP1, PAWR, PCBP2, PCLO, PDE4DIP, PGAM5, PHF6, PKM, PLCD3, POLDIP3, PPP1CB, PPP1R12A, PPP1R18, PPP1R9B, PRKRA, PRP4K, PRPF19, PRPF8, PRPH, PRRC2A, PRRC2C, PSPC1, PTBP1, PTBP3, PUF60, RAI14, RAPGEF4, RBBP6, RBM14, RBM39, RBMS1, RBMX, RP9, RPA1, RPL10, RPL10A, RPL11, RPL12, RPL13, RPL14, RPL15, RPL17, RPL18, RPL19, RPL21, RPL22, RPL23, RPL23A, RPL24, RPL27, RPL27A, RPL28, RPL3, RPL35, RPL38, RPL4, RPL5, RPL6, RPL7, RPL7A, RPL8, RPL9, RPLP0, RPLP2, RPS10, RPS11, RPS13, RPS14, RPS15, RPS15A, RPS16, RPS17, RPS18, RPS19, RPS2, RPS20, RPS23, RPS24, RPS25, RPS26, RPS28, RPS3, RPS3A, RPS4X, RPS5, RPS6, RPS7, RPS8, RPS9, RPSA, RRBP1, RRP12, RTCB, RTRAF, SAFB, SATB1, SF3B1, SF3B2, SF3B3, SFPQ, SLC25A3, SLC25A6, SLX9, SNCG, SNRNP70, SNRPA, SON, SPECC1L, SPTAN1, SPTBN1, SRP14, SRRM1, SRRM2, SRSF1, SRSF3, SRSF7, SRSF9, SSH1, STAU2, SUN2, SUPT16H, SVIL, SYNCRIP, SYT1, SYT2, SYT7, TAF15, TAF2, TARDBP, TBC1D10B, TCOF1, TFAM, TFG, THRAP3, TJP1, TMA16, TMOD3, TMPO, TNRC6B, TOP1, TOP2A, TOP2B, TPM1, TPM2, TPM3, TPM4, TRIM28, TRPS1, TSLIG3A, TSR1, TUBA1C, TUBB, TUBB3, TUBB4A, TUFM, UACA, UBAP2L, UBTF, UCHL1, UPF1, VCP, VRK1, WTAP, XRCC1, XRCC6, YBX1, YBX3, YLPM1, YTHDF1, YTHDF2, YWHAG, YWHAQ, YWHAZ, ZC2HC1A, ZC3H11A, ZCCHC17, ZNF593

Column: 41467_2021_22648_MOESM4_ESM.xlsx-TDP-43_GPiNvsT47D-gene
Caption: in a human-induced pluripotent stem cell (iPSC)-derived neuronal cell line (glutamatergic patterned induced neurons [GPiNs]**2**)  Supplementary Data 2
Genes (383): ABCF1, ACTB, ACTBL2, ACTN4, ADD1, AGAP1, AGAP3, AKAP9, ALYREF, ANK2, ANXA1, ANXA2, ARGLU1, ARID3B, ATAD3A, ATP1A1, ATP5F1A, ATP5F1B, ATP5F1C, ATP5PO, ATXN2, ATXN2L, BAIAP2, BASP1, BCLAF1, BSN, C1orf35, CAMKV, CAPRIN1, CAPZA1, CAPZB, CAV1, CDC5L, CENPV, CEP170, CFL1, CGN, CGNL1, CKAP4, CKB, CMAS, COL11A1, CRIP2, CRMP1, CT45A6, CTIF, DBN1, DDX1, DDX17, DDX3X, DDX41, DDX5, DDX56, DDX6, DECR1, DHX15, DHX30, DHX9, DNAJC13, DPYSL2, DPYSL3, EEF1A1, EFHD1, EFHD2, EFTUD2, EIF2S1, EIF2S2, EIF4A1, EIF4A3, EIF4G1, ELAVL1, ELAVL2, ELAVL3, ELAVL4, EMD, ENO1, EPB41, EPB41L3, EPB41L5, EWSR1, FAM120A, FAM120C, FARP1, FAU, FLII, FLNA, FMNL2, FMR1, FTSJ3, FUBP3, FUS, FXR1, FXR2, G3BP1, G3BP2, GAP43, GAPDH, GATA3, GDI1, H1-0, H1-10, H1-3, H1-5, H2AC20, H2AZ2, H2BC21, H3-3A, H4C1, HADHA, HMGA1, HMGA2, HNRNPA0, HNRNPA1, HNRNPA2B1, HNRNPA3, HNRNPAB, HNRNPC, HNRNPD, HNRNPDL, HNRNPF, HNRNPH1, HNRNPH2, HNRNPH3, HNRNPK, HNRNPL, HNRNPM, HNRNPR, HNRNPU, HNRNPUL1, HP1BP3, HSP90AB1, HSPA12A, HSPA5, HSPA8, HSPA9, HSPB1, HSPD1, IGF2BP1, IGF2BP2, IGF2BP3, IGFBP5, ILF2, ILF3, INA, INPP5F, KHDRBS1, KHSRP, KIF21B, KIF2A, LACTB, LARP1, LEMD2, LIG3, LIMA1, LMNA, LMNB1, LRRC59, LRRFIP2, LSM12, LSM14B, LUC7L2, LUZP1, LYAR, MACROH2A1, MAGED2, MAGOH, MAP1B, MAP2, MAP6, MARCKS, MARCKSL1, MARK1, MARK3, MATR3, MGP, MOV10, MPRIP, MRPL22, MSI2, MTDH, MYEF2, MYH10, MYH14, MYH9, MYL12B, MYL6, MYL6B, MYO18A, MYO1C, MYO1D, MYO5A, NCBP1, NECAB2, NEFL, NEFM, NES, NKAP, NKAPD1, NONO, NOP16, NOP56, NPM1, NUCLEOLIN, NUFIP2, NVL, PABPC1, PABPC4, PABPN1, PARP1, PAWR, PCBP2, PCLO, PDE4DIP, PGAM5, PHF6, PKM, PLCD3, POLDIP3, PPP1CB, PPP1R12A, PPP1R18, PPP1R9B, PRKRA, PRP4K, PRPF19, PRPF8, PRPH, PRRC2A, PRRC2C, PSPC1, PTBP1, PTBP3, PUF60, RAI14, RAPGEF4, RBBP6, RBM14, RBM39, RBMS1, RBMX, RP9, RPA1, RPL10, RPL10A, RPL11, RPL12, RPL13, RPL14, RPL15, RPL17, RPL18, RPL19, RPL21, RPL22, RPL23, RPL23A, RPL24, RPL27, RPL27A, RPL28, RPL3, RPL35, RPL38, RPL4, RPL5, RPL6, RPL7, RPL7A, RPL8, RPL9, RPLP0, RPLP2, RPS10, RPS11, RPS13, RPS14, RPS15, RPS15A, RPS16, RPS17, RPS18, RPS19, RPS2, RPS20, RPS23, RPS24, RPS25, RPS26, RPS28, RPS3, RPS3A, RPS4X, RPS5, RPS6, RPS7, RPS8, RPS9, RPSA, RRBP1, RRP12, RTCB, RTRAF, SAFB, SATB1, SF3B1, SF3B2, SF3B3, SFPQ, SLC25A3, SLC25A6, SLX9, SNCG, SNRNP70, SNRPA, SON, SPECC1L, SPTAN1, SPTBN1, SRP14, SRRM1, SRRM2, SRSF1, SRSF3, SRSF7, SRSF9, SSH1, STAU2, SUN2, SUPT16H, SVIL, SYNCRIP, SYT1, SYT2, SYT7, TAF15, TAF2, TARDBP, TBC1D10B, TCOF1, TFAM, TFG, THRAP3, TJP1, TMA16, TMOD3, TMPO, TNRC6B, TOP1, TOP2A, TOP2B, TPM1, TPM2, TPM3, TRIM28, TRPS1, TSLIG3A, TSR1, TUBA1C, TUBB, TUBB3, TUBB4A, TUFM, UACA, UBAP2L, UBTF, UCHL1, UPF1, USP10, VCP, VRK1, WTAP, XRCC1, XRCC6, YBX1, YBX3, YTHDF1, YTHDF2, YWHAG, YWHAQ, YWHAZ, ZC2HC1A, ZCCHC17, ZNF593

Column: 41467_2021_22648_MOESM4_ESM.xlsx-TDP-43_T47DvsA375-gene
Caption: in a human-induced pluripotent stem cell (iPSC)-derived neuronal cell line (glutamatergic patterned induced neurons [GPiNs]**2**)  Supplementary Data 2
Genes (363): ABCF1, ACTB, ACTBL2, ACTN4, AGAP1, AGAP3, AKAP9, ALYREF, ANXA1, ANXA2, ARGLU1, ATAD3A, ATP1A1, ATP5F1A, ATP5F1B, ATP5PO, ATXN2, ATXN2L, BAIAP2, BASP1, BCLAF1, C1orf35, CAMKV, CAPRIN1, CAPZA1, CAPZB, CAV1, CENPV, CEP170, CFL1, CGN, CGNL1, CKAP4, COL11A1, CRIP2, CT45A6, CTIF, DBN1, DDX1, DDX17, DDX3X, DDX41, DDX5, DDX56, DDX6, DECR1, DHX15, DHX30, DHX9, DNAJC13, DPYSL2, DPYSL3, EEF1A1, EFHD1, EFHD2, EFTUD2, EIF2S1, EIF4A1, EIF4A3, EIF4G1, ELAVL1, ELAVL2, ELAVL3, ELAVL4, EMD, ENO1, EPB41, EPB41L3, EPB41L5, EWSR1, FAM120A, FAM120C, FARP1, FAU, FLII, FLNA, FMR1, FTSJ3, FUBP3, FUS, FXR1, FXR2, G3BP1, G3BP2, GAP43, GAPDH, GATA3, H1-0, H1-10, H1-3, H1-5, H2AC20, H2AZ2, H2BC21, H3-3A, H4C1, HADHA, HMGA1, HMGA2, HNRNPA0, HNRNPA1, HNRNPA2B1, HNRNPA3, HNRNPAB, HNRNPC, HNRNPD, HNRNPDL, HNRNPF, HNRNPH1, HNRNPH2, HNRNPH3, HNRNPK, HNRNPL, HNRNPM, HNRNPR, HNRNPU, HNRNPUL1, HSP90AB1, HSPA12A, HSPA5, HSPA8, HSPA9, HSPB1, HSPD1, IGF2BP1, IGF2BP2, IGF2BP3, ILF2, ILF3, IMMT, INA, INPP5F, ITPRID2, KHDRBS1, KHSRP, KIF21B, LACTB, LARP1, LEMD2, LIG3, LIMA1, LMNA, LMNB1, LRRC59, LRRFIP2, LSM12, LSM14B, LUC7L2, LUZP1, LYAR, MACROH2A1, MAGED2, MAGOH, MAP1B, MAP2, MAP6, MARCKS, MARCKSL1, MARK3, MATR3, MGP, MOV10, MPRIP, MSI2, MTDH, MYEF2, MYH10, MYH14, MYH9, MYL12B, MYL6, MYL6B, MYO18A, MYO1C, MYO1D, MYO5A, NCBP1, NEFL, NEFM, NES, NKAP, NKAPD1, NONO, NOP16, NOP56, NPM1, NUCLEOLIN, NUFIP2, NVL, PABPC1, PABPC4, PABPN1, PARP1, PAWR, PCBP2, PCLO, PDE4DIP, PGAM5, PHF6, PKM, PLCD3, POLDIP3, PPP1CB, PPP1R12A, PPP1R18, PPP1R9B, PRP4K, PRPF19, PRPF8, PRPH, PRRC2A, PRRC2C, PSPC1, PTBP1, PTBP3, PUF60, RAI14, RBM14, RBM39, RBMS1, RBMX, RP9, RPA1, RPL10, RPL10A, RPL11, RPL12, RPL13, RPL14, RPL15, RPL17, RPL18, RPL19, RPL21, RPL22, RPL23, RPL23A, RPL24, RPL27, RPL27A, RPL28, RPL3, RPL35, RPL38, RPL4, RPL5, RPL6, RPL7, RPL7A, RPL8, RPL9, RPLP0, RPLP2, RPS10, RPS11, RPS13, RPS14, RPS15, RPS15A, RPS16, RPS17, RPS18, RPS19, RPS2, RPS20, RPS23, RPS24, RPS25, RPS26, RPS28, RPS3, RPS3A, RPS4X, RPS5, RPS6, RPS7, RPS8, RPS9, RPSA, RRBP1, RRP12, RTCB, RTRAF, SAFB, SATB1, SF3B1, SF3B2, SF3B3, SFPQ, SLC25A3, SLC25A6, SLX9, SNRNP70, SNRPA, SON, SPECC1L, SPTAN1, SPTBN1, SRP14, SRRM1, SRRM2, SRSF1, SRSF3, SRSF7, SRSF9, SSH1, STAU2, SUN2, SUPT16H, SVIL, SYNCRIP, SYNM, TAF15, TAF2, TARDBP, TBC1D10B, TCOF1, TFAM, TFG, THRAP3, TJP1, TMA16, TMOD3, TMPO, TNRC6B, TOP1, TOP2A, TOP2B, TPM1, TPM2, TPM3, TPM4, TRIM28, TRPS1, TSLIG3A, TSR1, TUBA1C, TUBB, TUBB3, TUBB4A, TUFM, UACA, UBAP2L, UBTF, UCHL1, UPF1, USP10, VCP, VRK1, WTAP, XRCC1, XRCC6, YBX1, YBX3, YTHDF1, YTHDF2, YWHAG, YWHAQ, YWHAZ, ZC2HC1A, ZC3H11A, ZCCHC17, ZNF593

Column: 41467_2021_22648_MOESM3_ESM.xlsx-Sheet1-Supplementary_Data_1_Antibodies_used_in_this_study
Caption: TDP-43, MDM2, PTEN; baits, hereafter in four distinct cell lines (“Methods” and Supplementary Data **1**)  Supplementary Data 1
Genes (19): ARID3B, ATXN2, ATXN2L, BCL2, CAMKV, ELAVL2, FMR1, FXR2, IGF2BP1, ILF3, MARK3, MATR3, MDM2, PARP1, PDE4DIP, PTEN, SYNCRIP, TARDBP, VCP

Column: 41467_2021_22648_MOESM8_ESM.xlsx-Sheet1-Supplementary_Data_6_Summary_of_TDP-43_interactors_in_GPiNs_tested_in_validation_experiments
Caption: 23 interactors identified by IP-MS/MS through western blots (Supplementary Fig. 4 and Supplementary Data **6**)  Supplementary Data 6
Genes (23): ARID3B, ATXN2, ATXN2L, BAIAP2, CAMKV, ELAVL2, FMR1, FUS, FXR2, HNRNPA2B1, HNRNPA3, HNRNPD, HNRNPL, IGF2BP1, IGF2BP3, ILF3, MARK3, MATR3, PARP1, PDE4DIP, RBMX, SYNCRIP, VCP

Column: 41467_2021_22648_MOESM11_ESM.xlsx-Supp_Fig_5-Unnamed_11
Genes (6): ATXN2, FUS, MATR3, PARP1, RBMX, TARDBP

Column: 41467_2021_22648_MOESM9_ESM.xlsx-BCL2vsIgG_A375-PreyGene
Caption: interaction partners of the four bait proteins in the four cell lines (Supplementary Data **7**)  Supplementary Data 7
Genes (420): ABCF1, ACAT1, ACTA1, ACTB, ACTBL2, ACTN4, ADIRF, AGR2, AGTPBP1, AHNAK, AKAP8, ALDOA, ALYREF, ANXA1, ANXA2, APC2, APPL1, ARF3, ARGLU1, ATAD3A, ATAD3B, ATP1A1, ATP5F1A, ATP5F1B, ATP5PB, ATP5PO, ATXN2, ATXN2L, BANF1, BASP1, BAX, BBC3, BCL2, BCLAF1, C11orf98, C1QBP, C1orf35, CALR, CAMKV, CAPRIN1, CAPZA1, CAPZB, CASC3, CCT2, CCT3, CCT4, CCT5, CCT6A, CCT8, CFL1, CGNL1, CKAP4, CLIC1, CLTC, COL11A1, CORO1B, CRIP2, CSPG4, CT45A6, CTNND1, CTSD, DBN1, DCX, DDX1, DDX17, DDX21, DDX3X, DDX41, DDX5, DDX6, DHX15, DHX30, DHX9, DPYSL2, DYNLL1, EDIL3, EEF1A1, EEF1B2, EEF1D, EEF1G, EEF2, EFHD2, EIF2S1, EIF3I, EIF4A1, EIF4A3, EIF4G1, ELAVL1, ELAVL3, ELAVL4, EMD, ENO1, EPB41, EPB41L3, EPB41L5, EPRS1, EWSR1, FAM120A, FAM120C, FARP1, FASN, FAU, FKBP4, FLII, FLNA, FMR1, FTSJ3, FUBP1, FUBP3, FUS, FXR1, FXR2, G3BP1, G3BP2, GANAB, GAP43, GAPDH, GJA1, GNL3, GRN, GSTP1, H1-0, H1-10, H1-3, H1-5, H2AC20, H2BC21, H4C1, HADHA, HADHB, HDGF, HELZ, HMGA2, HMGB1, HNRNPA0, HNRNPA1, HNRNPA2B1, HNRNPA3, HNRNPC, HNRNPD, HNRNPDL, HNRNPF, HNRNPH1, HNRNPH3, HNRNPK, HNRNPL, HNRNPM, HNRNPR, HNRNPU, HNRNPUL1, HSD17B10, HSP90AA1, HSP90AB1, HSP90B1, HSPA1B, HSPA5, HSPA8, HSPA9, HSPB1, HSPD1, IDH2, IFI16, IGF2BP1, IGF2BP2, IGF2BP3, ILF2, ILF3, IMMT, IMPDH2, INA, JPT1, JUP, KHDRBS1, KHSRP, KPNA2, LARP1, LASP1, LDHB, LMNA, LRPPRC, LRRC59, LRRFIP2, LSM12, LUC7L2, LUZP1, LYAR, MAGEA4, MAP1B, MAP2, MAP6, MAPRE1, MARCKSL1, MATR3, MCRIP1, MCRIP2, MGP, MOV10, MPRIP, MTAP, MTDH, MYH10, MYH14, MYH9, MYL12B, MYL6, MYL6B, MYL9, MYO18A, MYO1C, MYO1D, NACC1, NAP1L1, NCBP1, NEFL, NEFM, NES, NKAP, NKAPD1, NOL12, NONO, NPM1, NUCLEOLIN, NUFIP2, P4HB, PA2G4, PABPC1, PABPC4, PABPN1, PAGE5, PAIP1, PARP1, PAWR, PCBP2, PDIA3, PDIA4, PDIA6, PDLIM7, PFN1, PGAM5, PGK1, PHB2, PHF6, PHGDH, PIP4K2C, PKM, PLCD3, POLDIP3, PPIA, PPM1G, PPP1R12A, PPP1R18, PPP1R9B, PRDX1, PRDX6, PRKCSH, PRP4K, PRPF19, PRPH, PRRC2A, PRRC2C, PRSS1, PTBP1, PUF60, PUM1, PURA, PYGB, RAB7A, RACK1, RAI14, RAN, RBM10, RBM14, RBM39, RBMS1, RBMX, RCC2, RP9, RPL10, RPL10A, RPL11, RPL12, RPL13, RPL13A, RPL14, RPL15, RPL17, RPL18, RPL18A, RPL19, RPL21, RPL22, RPL23, RPL23A, RPL24, RPL26, RPL27, RPL27A, RPL28, RPL3, RPL31, RPL32, RPL35, RPL35A, RPL36, RPL38, RPL4, RPL5, RPL6, RPL7, RPL7A, RPL8, RPL9, RPLP0, RPLP1, RPLP2, RPN2, RPS10, RPS11, RPS13, RPS14, RPS15, RPS15A, RPS16, RPS17, RPS18, RPS19, RPS2, RPS20, RPS23, RPS24, RPS25, RPS26, RPS27, RPS28, RPS3, RPS3A, RPS4X, RPS5, RPS6, RPS7, RPS8, RPS9, RPSA, RRBP1, RTCB, RTRAF, SEPTIN2, SERBP1, SERPINH1, SET, SF3B1, SF3B2, SF3B3, SFPQ, SLC25A6, SNRPA, SON, SPECC1L, SPTAN1, SPTBN1, SRGAP1, SRP14, SRRM1, SRRM2, SRSF1, SRSF3, SRSF7, STAU1, STAU2, STIP1, STRAP, SVIL, SYNCRIP, TAF15, TAF2, TAGLN2, TCOF1, TFAM, TFG, TFRC, THRAP3, TKT, TLN1, TMOD3, TMPO, TNRC6B, TOP1, TPI1, TPM1, TPM4, TRA2B, TRIM21, TRIM28, TRPS1, TSLIG3A, TSR1, TUBA1A, TUBB, TUBB2B, TUBB3, TUBB4A, TUFM, UACA, UBA1, UBAP2L, UBTF, UPF1, USP10, VCP, WARS1, WDR11, XRCC6, YBX1, YBX3, YTHDF1, YTHDF2, YWHAE, YWHAZ, ZCCHC17, ZNF593

Column: 41467_2021_22648_MOESM9_ESM.xlsx-BCL2vsIgG_G401-PreyGene
Caption: interaction partners of the four bait proteins in the four cell lines (Supplementary Data **7**)  Supplementary Data 7
Genes (397): ABCF1, ACAT1, ACTA1, ACTB, ACTBL2, ACTN1, ACTN4, AGTPBP1, AHNAK, AKAP8, ALDOA, ALYREF, ANXA2, APC2, APPL1, ARGLU1, ATAD3A, ATAD3B, ATP1A1, ATP5F1A, ATP5F1B, ATP5PB, ATP5PO, ATXN2, ATXN2L, BANF1, BASP1, BAX, BBC3, BCL2, BCLAF1, C11orf98, C1QBP, C1orf35, CALR, CAMKV, CAPRIN1, CAPZA1, CAPZB, CASC3, CCT3, CCT4, CCT5, CCT6A, CCT8, CFL1, CGN, CGNL1, CKAP4, CLIC1, COL11A1, CORO1B, CRIP2, CRYAB, CT45A6, CTNND1, DBN1, DCX, DDX1, DDX17, DDX21, DDX3X, DDX5, DDX6, DHX15, DHX30, DHX9, DPYSL2, EEF1A1, EEF1B2, EEF1D, EEF2, EFHD2, EIF2S1, EIF4A1, EIF4A3, EIF4G1, ELAVL1, ELAVL3, ELAVL4, ENO1, EPB41, EPB41L3, EPB41L5, EPRS1, EWSR1, FAM120A, FARP1, FASN, FAU, FKBP4, FLII, FLNA, FMR1, FTSJ3, FUBP1, FUBP3, FUS, FXR1, FXR2, G3BP1, G3BP2, GAP43, GAPDH, GJA1, GNL3, GRN, GSTP1, H1-0, H1-10, H1-3, H1-5, H2AC20, H2BC21, H4C1, HADHA, HADHB, HDGF, HELZ, HMGA2, HMGB1, HNRNPA0, HNRNPA1, HNRNPA2B1, HNRNPA3, HNRNPC, HNRNPD, HNRNPDL, HNRNPF, HNRNPH1, HNRNPH3, HNRNPK, HNRNPL, HNRNPM, HNRNPR, HNRNPU, HNRNPUL1, HSD17B10, HSP90AA1, HSP90AB1, HSP90B1, HSPA1B, HSPA5, HSPA8, HSPA9, HSPB1, HSPD1, IGF2BP1, IGF2BP2, IGF2BP3, ILF2, ILF3, IMPDH2, INA, JPT1, JUP, KHDRBS1, KHSRP, KPNA2, LARP1, LDHB, LIN28A, LMNA, LRPPRC, LRRC59, LRRFIP2, LSM12, LUC7L2, LUZP1, LYAR, MAGEA4, MAP1B, MAP2, MAP6, MARCKSL1, MATR3, MCRIP1, MCRIP2, MGP, MOV10, MPRIP, MTDH, MYH10, MYH14, MYH9, MYL12B, MYL6, MYL6B, MYL9, MYO18A, MYO1C, MYO1D, NACC1, NAP1L1, NCBP1, NEFL, NEFM, NES, NKAP, NKAPD1, NOL12, NONO, NPM1, NUCLEOLIN, NUFIP2, P4HB, PA2G4, PABPC1, PABPC4, PABPN1, PAIP1, PARP1, PAWR, PCBP2, PDIA3, PDIA6, PDLIM7, PFN1, PGAM5, PGK1, PHB2, PHF6, PHGDH, PKM, PLCD3, POLDIP3, PPIA, PPP1R12A, PPP1R18, PPP1R9B, PRDX1, PRKCSH, PRP4K, PRPF19, PRPH, PRRC2A, PRRC2C, PRSS1, PSPC1, PTBP1, PUF60, PURA, PYGB, RAB7A, RACK1, RAI14, RBM10, RBM14, RBM39, RBMS1, RBMX, RCC2, RP9, RPL10, RPL10A, RPL11, RPL12, RPL13, RPL13A, RPL14, RPL15, RPL17, RPL18, RPL18A, RPL19, RPL21, RPL22, RPL23, RPL23A, RPL24, RPL26, RPL27, RPL27A, RPL28, RPL3, RPL31, RPL32, RPL35, RPL35A, RPL36, RPL38, RPL4, RPL5, RPL6, RPL7, RPL7A, RPL8, RPL9, RPLP0, RPLP1, RPLP2, RPS10, RPS11, RPS13, RPS14, RPS15, RPS15A, RPS16, RPS17, RPS18, RPS19, RPS2, RPS20, RPS23, RPS24, RPS25, RPS26, RPS27, RPS28, RPS3, RPS3A, RPS4X, RPS5, RPS6, RPS7, RPS8, RPS9, RPSA, RRBP1, RTCB, RTRAF, SEPTIN2, SERBP1, SERPINH1, SET, SF3B1, SF3B2, SF3B3, SFPQ, SLC25A6, SNRPA, SON, SORBS2, SPECC1L, SPTAN1, SPTBN1, SRGAP1, SRP14, SRRM1, SRRM2, SRRT, SRSF1, SRSF3, SRSF7, SRSF9, STAU1, STAU2, STIP1, STRAP, SVIL, SYNCRIP, TAF15, TAF2, TAGLN2, TCOF1, TFAM, TFG, TFRC, THRAP3, TJP1, TKT, TLN1, TMOD3, TMPO, TNRC6B, TOP1, TPM1, TPM4, TRA2B, TRIM21, TRIM28, TRPS1, TSLIG3A, TSR1, TUBA1A, TUBB, TUBB2B, TUBB3, TUBB4A, TUFM, UACA, UBA1, UBAP2L, UBTF, UPF1, USP10, VCP, WDR11, XRCC6, YBX1, YBX3, YTHDF1, YTHDF2, YWHAE, YWHAZ, ZCCHC17, ZNF593

Column: 41467_2021_22648_MOESM9_ESM.xlsx-BCL2vsIgG_GPiN-PreyGene
Caption: interaction partners of the four bait proteins in the four cell lines (Supplementary Data **7**)  Supplementary Data 7
Genes (322): ACAT1, ACTA1, ACTB, ACTBL2, ACTN1, ACTN4, ADIRF, AGTPBP1, AHNAK, ALDOA, ANXA2, APC2, APPL1, ARGLU1, ATAD3B, ATP1A1, ATP5F1A, ATP5F1B, ATP5PO, ATXN2, ATXN2L, BANF1, BASP1, BBC3, BCL2, BCLAF1, C1QBP, C1orf35, CAMKV, CAPRIN1, CAPZB, CASC3, CCT2, CCT4, CCT5, CCT6A, CCT8, CFL1, CGN, CGNL1, CKAP4, COL11A1, CRIP2, CTNNA1, CTNND1, CTSD, DBN1, DCX, DDX1, DDX17, DDX21, DDX3X, DDX5, DDX56, DDX6, DHX30, DHX9, DPYSL2, DPYSL3, DYNLL1, EDIL3, EEF1A1, EEF1B2, EEF1D, EEF2, EIF2S1, EIF4A1, EIF4A3, EIF4G1, ELAVL1, ELAVL3, ELAVL4, ENO1, EPB41, EPB41L3, EPB41L5, EWSR1, FAM120A, FARP1, FAU, FLII, FTSJ3, FUBP3, FUS, FXR1, FXR2, G3BP1, G3BP2, GAP43, GAPDH, GNL3, GRN, GSTP1, H1-0, H1-10, H1-3, H1-5, H2AC20, H2BC21, H4C1, HDGF, HELZ, HNRNPA0, HNRNPA1, HNRNPA2B1, HNRNPA3, HNRNPD, HNRNPDL, HNRNPF, HNRNPH1, HNRNPH3, HNRNPK, HNRNPL, HNRNPM, HNRNPU, HNRNPUL1, HSP90AA1, HSP90AB1, HSP90B1, HSPA1B, HSPA5, HSPA8, HSPA9, HSPB1, HSPD1, IGF2BP1, IGF2BP2, IGF2BP3, ILF2, ILF3, INA, JPT1, KHSRP, LARP1, LDHB, LMNA, LRRC59, LRRFIP2, LSM12, LUC7L2, LUZP1, MAGEA4, MAP1B, MAP2, MAP6, MARCKSL1, MATR3, MCRIP1, MCRIP2, MGP, MOV10, MPRIP, MRPL9, MTDH, MYH10, MYH14, MYH9, MYL12B, MYL6, MYO18A, MYO1C, MYO1D, NACC1, NAP1L1, NEFL, NEFM, NES, NKAP, NKAPD1, NOL12, NONO, NPM1, NUCLEOLIN, NUFIP2, PABPC1, PABPC4, PAIP1, PCBP2, PDIA3, PFN1, PGAM5, PHB2, PHF6, PKM, PLCD3, POLDIP3, PPIA, PPP1R12A, PPP1R18, PPP1R9B, PRP4K, PRPH, PRRC2A, PRRC2C, PRSS1, PTBP1, PUF60, PYGB, RAB7A, RACK1, RBM10, RBM14, RBM39, RBMS1, RBMX, RCC2, RPL10, RPL10A, RPL11, RPL12, RPL13, RPL15, RPL17, RPL18, RPL21, RPL22, RPL23, RPL23A, RPL24, RPL26, RPL27A, RPL3, RPL31, RPL35, RPL35A, RPL36, RPL38, RPL4, RPL6, RPL7A, RPL8, RPL9, RPLP0, RPLP2, RPS10, RPS11, RPS13, RPS14, RPS15, RPS15A, RPS16, RPS17, RPS18, RPS19, RPS2, RPS20, RPS23, RPS24, RPS25, RPS26, RPS28, RPS3, RPS3A, RPS4X, RPS5, RPS6, RPS7, RPS8, RPS9, RPSA, RRBP1, RTCB, RTRAF, SERBP1, SERPINH1, SET, SF3B3, SFPQ, SLC25A6, SLX9, SNRPA, SON, SPECC1L, SPTAN1, SPTBN1, SRGAP1, SRP14, SRRM1, SRRM2, SRSF3, STAU1, STAU2, SYNCRIP, TAF15, TAF2, TAGLN2, TBC1D10B, TCOF1, TFAM, TFG, TFRC, THRAP3, TKT, TMOD3, TMPO, TOP1, TPM1, TRA2B, TRIM21, TRPS1, TSLIG3A, TSR1, TUBA1A, TUBB, TUBB2B, TUBB3, TUBB4A, TUFM, UBA1, UBAP2L, UBTF, UPF1, USP10, VCP, XRCC6, YBX1, YTHDF1, YTHDF2, YWHAE, YWHAZ, ZCCHC17, ZNF593

Column: 41467_2021_22648_MOESM9_ESM.xlsx-BCL2vsIgG_T47D-PreyGene
Caption: interaction partners of the four bait proteins in the four cell lines (Supplementary Data **7**)  Supplementary Data 7
Genes (420): ABCF1, ACAT1, ACTA1, ACTB, ACTBL2, ACTN1, ACTN4, ADIRF, AGR2, AGTPBP1, AHNAK, ALDOA, ALYREF, ANXA1, ANXA2, ANXA6, APC2, APPL1, ARF3, ARGLU1, ATAD3A, ATAD3B, ATP1A1, ATP5F1A, ATP5F1B, ATP5PB, ATP5PO, ATXN2, ATXN2L, BANF1, BASP1, BAX, BCL2, BCLAF1, C11orf98, C1QBP, C1orf35, CALR, CAMKV, CAPRIN1, CAPZA1, CAPZB, CASC3, CCT2, CCT3, CCT4, CCT5, CCT6A, CCT8, CFL1, CGN, CGNL1, CKAP4, CLIC1, CLTC, COL11A1, CORO1B, CRIP2, CRYAB, CT45A6, CTNNA1, CTNND1, CTSD, DBN1, DCX, DDX1, DDX17, DDX21, DDX3X, DDX41, DDX5, DDX6, DHX15, DHX30, DHX9, DYNLL1, EEF1A1, EEF1B2, EEF1D, EEF1G, EEF2, EFHD2, EIF2S1, EIF3I, EIF4A1, EIF4A3, EIF4G1, ELAVL1, ELAVL3, ELAVL4, EMD, ENO1, EPB41, EPB41L3, EPB41L5, EPRS1, EWSR1, FAM120A, FAM120C, FARP1, FASN, FAU, FKBP4, FLII, FLNA, FMR1, FTSJ3, FUBP1, FUBP3, FUS, FXR1, FXR2, G3BP1, G3BP2, GANAB, GAP43, GAPDH, GNL3, GRN, GSTP1, H1-0, H1-10, H1-3, H1-5, H2AC20, H2BC21, H4C1, HADHA, HADHB, HDGF, HELZ, HMGB1, HNRNPA0, HNRNPA1, HNRNPA2B1, HNRNPA3, HNRNPC, HNRNPD, HNRNPDL, HNRNPF, HNRNPH1, HNRNPH3, HNRNPK, HNRNPL, HNRNPM, HNRNPR, HNRNPU, HNRNPUL1, HSD17B10, HSP90AA1, HSP90AB1, HSP90B1, HSPA1B, HSPA5, HSPA8, HSPA9, HSPB1, HSPD1, IDH2, IGF2BP1, IGF2BP2, IGF2BP3, ILF2, ILF3, IMMT, IMPDH2, INA, JPT1, JUP, KHDRBS1, KHSRP, KPNA2, LARP1, LASP1, LIN28A, LMNA, LRPPRC, LRRC59, LRRFIP2, LSM12, LUC7L2, LUZP1, LYAR, MAGEA4, MAP1B, MAP2, MAP6, MAPRE1, MARCKSL1, MATR3, MCRIP1, MCRIP2, MGP, MOV10, MPRIP, MRPL9, MTAP, MTDH, MYH10, MYH14, MYH9, MYL12B, MYL6, MYL6B, MYL9, MYO18A, MYO1C, MYO1D, NACC1, NAP1L1, NCBP1, NEFL, NEFM, NES, NHERF1, NKAP, NKAPD1, NOL12, NONO, NPM1, NUCLEOLIN, NUFIP2, P4HB, PA2G4, PABPC1, PABPC4, PABPN1, PAIP1, PAK2, PARP1, PAWR, PCBP2, PDIA3, PDIA4, PDIA6, PDLIM7, PFN1, PGAM5, PGK1, PHB2, PHF6, PHGDH, PIP4K2C, PKM, PLCD3, POLDIP3, PPIA, PPM1G, PPP1R12A, PPP1R18, PPP1R9B, PRDX1, PRDX6, PRKCSH, PRP4K, PRPF19, PRPH, PRRC2A, PRRC2C, PRSS1, PTBP1, PUF60, PUM1, PURA, PYGB, RAB7A, RACK1, RAI14, RAN, RBM10, RBM14, RBM39, RBMS1, RBMX, RCC2, RP9, RPL10, RPL10A, RPL11, RPL12, RPL13, RPL13A, RPL14, RPL15, RPL17, RPL18, RPL18A, RPL19, RPL21, RPL22, RPL23, RPL23A, RPL24, RPL26, RPL27, RPL27A, RPL28, RPL3, RPL31, RPL32, RPL35, RPL35A, RPL36, RPL38, RPL4, RPL5, RPL6, RPL7, RPL7A, RPL8, RPL9, RPLP0, RPLP1, RPLP2, RPN2, RPS10, RPS11, RPS13, RPS14, RPS15, RPS15A, RPS16, RPS17, RPS18, RPS19, RPS2, RPS20, RPS23, RPS24, RPS25, RPS26, RPS27, RPS28, RPS3, RPS3A, RPS4X, RPS5, RPS6, RPS7, RPS8, RPS9, RPSA, RRBP1, RTCB, RTRAF, SEPTIN2, SERBP1, SERPINH1, SET, SF3B1, SF3B2, SF3B3, SFPQ, SLC25A6, SLX9, SNRPA, SON, SPECC1L, SPTAN1, SPTBN1, SRGAP1, SRP14, SRRM1, SRRM2, SRRT, SRSF1, SRSF3, SRSF7, SRSF9, STAU1, STAU2, STIP1, STRAP, SYNCRIP, TAF15, TAF2, TAGLN2, TCOF1, TFAM, TFG, TFRC, THRAP3, TKT, TLN1, TMOD3, TMPO, TNRC6B, TOP1, TPI1, TPM1, TRA2B, TRIM21, TRIM28, TRPS1, TSLIG3A, TSR1, TUBA1A, TUBB, TUBB2B, TUBB3, TUBB4A, TUFM, UACA, UBA1, UBAP2L, UBTF, UPF1, USP10, VCP, WARS1, WDR11, XRCC6, YBX1, YBX3, YTHDF1, YTHDF2, YWHAE, YWHAZ, ZCCHC17, ZNF593

Column: 41467_2021_22648_MOESM9_ESM.xlsx-MDM2vsIgG_A375-PreyGene
Caption: interaction partners of the four bait proteins in the four cell lines (Supplementary Data **7**)  Supplementary Data 7
Genes (306): ABCF1, ACTB, ACTBL2, ACTN4, ALDH18A1, ALYREF, ANXA1, ARGLU1, ATAD3A, ATP5F1A, ATP5F1B, ATP5PO, ATXN2L, BASP1, BCLAF1, C1orf35, CAPRIN1, CAPZA1, CAPZA2, CAPZB, CFL1, CGNL1, CHD2, CKAP4, CKB, COL11A1, CSPG4, CT45A6, DAZAP1, DBN1, DDX1, DDX17, DDX41, DDX5, DDX56, DDX6, DECR1, DHX15, DHX30, DHX9, DPYSL2, EEF1A1, EFHD2, EIF2S2, EIF4A1, ELAVL1, ENO1, EPB41, EPB41L3, EPB41L5, ERH, EWSR1, FAM120A, FAM133A, FARP1, FAU, FLII, FLNA, FMR1, FRG1, FTSJ3, FUBP3, FUS, FXR1, FXR2, G3BP1, G3BP2, GAP43, GAPDH, GJA1, GLB1, GNL3, GSTP1, H1-0, H1-10, H1-3, H1-5, H2AZ2, H2BC21, H3-3A, H4C1, HADHA, HMGA2, HNRNPA0, HNRNPA1, HNRNPA2B1, HNRNPA3, HNRNPC, HNRNPD, HNRNPDL, HNRNPH1, HNRNPH3, HNRNPK, HNRNPL, HNRNPM, HNRNPU, HNRNPUL1, HNRNPUL2, HSP90AB1, HSP90B1, HSPA1B, HSPA5, HSPA8, HSPA9, HSPD1, IGF2BP1, IGF2BP2, IGF2BP3, IGFBP5, ILF2, ILF3, IMMT, INA, KHDRBS1, KHSRP, LARP1, LMNA, LMNB1, LRRC59, LRRFIP2, LUC7L2, LUC7L3, LUZP1, MACROH2A1, MAP1B, MAP2, MAP6, MARCKS, MATR3, MDM2, MOV10, MPRIP, MVP, MYH10, MYH14, MYH9, MYL12B, MYL6, MYL6B, MYO18A, MYO1C, MYO1D, NAP1L1, NCBP1, NEFL, NEFM, NES, NKAP, NKAPD1, NONO, NOP16, NPM1, NUCLEOLIN, NUFIP2, P4HB, PABPC1, PABPC4, PARP1, PAWR, PCBP2, PFN1, PGAM5, PGK1, PHF6, PHLDB1, PKM, PLCB2, PLCD3, POLDIP3, PPIA, PPP1CA, PPP1R12A, PRDX1, PRP4K, PRPH, PRRC2A, PRRC2C, PRSS1, PSPC1, PTBP1, RAI14, RBM14, RBM39, RBMX, RP9, RPL10, RPL10A, RPL11, RPL12, RPL13, RPL14, RPL15, RPL17, RPL18, RPL18A, RPL19, RPL22, RPL23, RPL23A, RPL24, RPL26, RPL27, RPL27A, RPL3, RPL31, RPL34, RPL35, RPL38, RPL4, RPL5, RPL6, RPL7, RPL7A, RPL8, RPL9, RPLP0, RPLP2, RPS10, RPS11, RPS13, RPS14, RPS15, RPS15A, RPS16, RPS17, RPS18, RPS19, RPS2, RPS20, RPS23, RPS24, RPS25, RPS26, RPS27, RPS28, RPS3, RPS3A, RPS4X, RPS5, RPS6, RPS7, RPS8, RPS9, RPSA, RRBP1, RTCB, SAFB, SATB1, SERPINH1, SF3B3, SFPQ, SLC25A3, SLC25A6, SLX9, SON, SPECC1L, SPTAN1, SPTBN1, SRP14, SRRM1, SRRM2, SRSF1, SRSF3, SRSF9, SSH1, SSRP1, SUPT16H, SVIL, SYNCRIP, SYNM, TAF15, TAF2, TCOF1, TFG, THRAP3, TJP1, TMOD3, TMPO, TOP1, TOP2A, TOP2B, TPM1, TPM4, TRIM28, TRPS1, TSLIG3A, TSR1, TUBA1C, TUBB, TUBB3, TUBB4A, TUFM, UACA, UBAP2L, UBTF, UCHL1, UPF1, WBP11, XRCC6, YBX1, YBX3, YTHDF2, YWHAQ, YWHAZ, ZCCHC17, ZNF593

Column: 41467_2021_22648_MOESM9_ESM.xlsx-MDM2vsIgG_G401-PreyGene
Caption: interaction partners of the four bait proteins in the four cell lines (Supplementary Data **7**)  Supplementary Data 7
Genes (306): ABCF1, ACTB, ACTBL2, ACTN4, ALYREF, ARGLU1, ARID3B, ATAD3A, ATP5F1A, ATP5F1B, ATP5PO, ATXN2L, BCLAF1, C1orf35, CAPRIN1, CAPZA1, CAPZA2, CAPZB, CFL1, CGNL1, CHD2, CKAP4, CKB, COL11A1, CRMP1, CRYAB, CSPG4, DAZAP1, DBN1, DCX, DDX1, DDX17, DDX41, DDX5, DDX56, DDX6, DECR1, DHX15, DHX30, DHX9, DPYSL2, EEF1A1, EFHD1, EFHD2, EIF2S2, EIF4A1, ELAVL1, ENO1, EPB41, EPB41L3, EPB41L5, ERH, EWSR1, FAM120A, FAM133A, FARP1, FAU, FLII, FLNA, FMR1, FRG1, FTSJ3, FUBP3, FUS, FXR1, FXR2, G3BP1, G3BP2, GAP43, GAPDH, GJA1, GNL3, GSTP1, H1-0, H1-10, H1-3, H1-5, H2AZ2, H2BC21, H3-3A, H4C1, HADHA, HMGA2, HNRNPA0, HNRNPA1, HNRNPA2B1, HNRNPA3, HNRNPC, HNRNPD, HNRNPDL, HNRNPH1, HNRNPH3, HNRNPK, HNRNPL, HNRNPM, HNRNPU, HNRNPUL1, HSP90AB1, HSP90B1, HSPA12A, HSPA1B, HSPA5, HSPA8, HSPA9, HSPB1, HSPD1, IGF2BP1, IGF2BP2, IGF2BP3, IGFBP5, ILF2, ILF3, IMMT, INA, KHDRBS1, KHSRP, LARP1, LMNA, LMNB1, LRRC59, LRRFIP2, LUC7L2, LUC7L3, LUZP1, MACROH2A1, MAP1B, MAP2, MAP6, MATR3, MDM2, MGP, MOV10, MPRIP, MVP, MYH10, MYH14, MYH9, MYL12B, MYL6, MYL6B, MYO18A, MYO1C, MYO1D, NAP1L1, NCBP1, NEFL, NEFM, NES, NKAP, NKAPD1, NONO, NOP16, NPM1, NUCLEOLIN, NUFIP2, P4HB, PABPC1, PABPC4, PARP1, PAWR, PCBP2, PFN1, PGAM5, PGK1, PHF6, PHLDB1, PKM, PLCB2, PLCD3, POLDIP3, PPIA, PPP1CA, PPP1R12A, PRDX1, PRP4K, PRPH, PRRC2A, PRRC2C, PRSS1, PSPC1, PTBP1, RAI14, RBM14, RBM39, RBMX, RP9, RPL10, RPL10A, RPL11, RPL12, RPL13, RPL14, RPL15, RPL17, RPL18, RPL18A, RPL19, RPL22, RPL23, RPL23A, RPL24, RPL26, RPL27, RPL27A, RPL3, RPL31, RPL34, RPL35, RPL38, RPL4, RPL5, RPL6, RPL7, RPL7A, RPL8, RPL9, RPLP0, RPLP2, RPS10, RPS11, RPS13, RPS14, RPS15, RPS15A, RPS16, RPS17, RPS18, RPS19, RPS2, RPS20, RPS23, RPS24, RPS25, RPS26, RPS27, RPS28, RPS3, RPS3A, RPS4X, RPS5, RPS6, RPS7, RPS8, RPS9, RPSA, RRBP1, RTCB, SAFB, SATB1, SERPINH1, SF3B3, SFPQ, SLC25A3, SLC25A6, SLX9, SON, SPECC1L, SPTAN1, SPTBN1, SRP14, SRRM1, SRRM2, SRSF1, SRSF3, SRSF9, SSH1, SUPT16H, SVIL, SYNCRIP, SYNM, TAF15, TAF2, TCOF1, TFG, THRAP3, TJP1, TMOD3, TMPO, TOP1, TOP2A, TOP2B, TPM1, TPM4, TRIM28, TRPS1, TSLIG3A, TSR1, TUBA1C, TUBB, TUBB3, TUBB4A, TUFM, UACA, UBAP2L, UBTF, UCHL1, UPF1, WBP11, XRCC6, YBX1, YBX3, YTHDF2, YWHAQ, YWHAZ, ZCCHC17, ZNF593

Column: 41467_2021_22648_MOESM9_ESM.xlsx-MDM2vsIgG_GPiN-PreyGene
Caption: interaction partners of the four bait proteins in the four cell lines (Supplementary Data **7**)  Supplementary Data 7
Genes (255): ACTB, ACTBL2, ARGLU1, ATAD3A, ATP5F1A, ATP5F1B, ATP5PO, ATXN2L, BASP1, C1orf35, CAPRIN1, CAPZB, CFL1, CGNL1, CHD2, CKAP4, CKB, COL11A1, CRMP1, DBN1, DCX, DDX17, DDX41, DDX5, DDX56, DECR1, DHX15, DHX30, DHX9, DPYSL2, DPYSL3, EEF1A1, EFHD2, EIF4A1, ELAVL1, ENO1, EPB41, EPB41L3, EPB41L5, ERH, EWSR1, FAM133A, FARP1, FAU, FLII, FLNA, FRG1, FTSJ3, FUBP3, FUS, FXR1, G3BP1, GAP43, GAPDH, GNL3, GSTP1, H1-0, H1-10, H1-3, H1-5, H2AZ2, H2BC21, H3-3A, H4C1, HADHA, HMGA2, HNRNPA0, HNRNPA1, HNRNPA2B1, HNRNPA3, HNRNPC, HNRNPDL, HNRNPH1, HNRNPH3, HNRNPK, HNRNPL, HNRNPM, HNRNPU, HSP90AB1, HSP90B1, HSPA12A, HSPA1B, HSPA5, HSPA8, HSPA9, HSPD1, IGF2BP1, IGF2BP2, IGF2BP3, IGFBP5, ILF3, INA, KHDRBS1, LARP1, LMNA, LMNB1, LRRFIP2, LUC7L2, LUZP1, MACROH2A1, MAP1B, MAP2, MAP6, MAP7, MARCKS, MARK1, MATR3, MGP, MPRIP, MYH10, MYH9, MYL12B, MYL6, MYO18A, MYO1C, MYO1D, NAP1L1, NEFL, NEFM, NES, NKAP, NONO, NOP16, NPM1, NUCLEOLIN, NUFIP2, P4HB, PABPC1, PABPC4, PARP1, PFN1, PGAM5, PGK1, PHF6, PHLDB1, PKM, PLCB2, PLCD3, POLDIP3, PPIA, PPP1R12A, PRDX1, PRP4K, PRPH, PRRC2A, PRSS1, PSPC1, PTBP1, RAI14, RBM14, RBM39, RBMX, RPL10, RPL10A, RPL11, RPL12, RPL13, RPL17, RPL18, RPL18A, RPL19, RPL22, RPL23, RPL23A, RPL26, RPL27, RPL27A, RPL3, RPL31, RPL34, RPL35, RPL38, RPL4, RPL6, RPL7, RPL7A, RPL8, RPL9, RPLP2, RPS10, RPS11, RPS13, RPS14, RPS15, RPS15A, RPS16, RPS17, RPS18, RPS19, RPS2, RPS20, RPS23, RPS24, RPS25, RPS26, RPS27, RPS28, RPS3, RPS3A, RPS4X, RPS5, RPS6, RPS7, RPS8, RPS9, RPSA, RTCB, SAFB, SERPINH1, SF3B3, SFPQ, SLC25A3, SLC25A6, SLX9, SNCG, SON, SPECC1L, SPTAN1, SPTBN1, SRP14, SRRM1, SRRM2, SRSF1, SRSF3, SSH1, SVIL, SYNCRIP, TAF2, TCOF1, TFG, TJP1, TMOD3, TMPO, TOP1, TOP2A, TOP2B, TPM1, TRPS1, TSR1, TUBA1C, TUBB, TUBB3, TUBB4A, TUFM, UACA, UBTF, UCHL1, UPF1, WBP11, XRCC6, YBX1, YWHAQ, YWHAZ, ZCCHC17, ZNF593
